Paper: PMC7438715
Gene lists read by software from the paper's tables and supplementary files (Rummagene). Names were converted to human gene symbols, whatever the organism studied; row order is not kept.

Column: Data_Sheet_1.docx-0-Gene_symbol
Caption: low scores, 4 and 10 additional upregulated and downregulated common DEGs, respectively, were detected (**Table S1**)  Click here for additional data file
Genes (83): ADCY5, ARHGAP25, ASGR2, ATP8B3, BCAT1, BCL2A1, BEX5, BFSP2, BMF, C16orf54, CCL21, CCL22, CCL25, CFB, CFD, CFH, CFP, CLIC2, CLIC5, CSF2RA, DAZL, DPT, ELAVL2, EVI2A, EVI2B, FCER1G, FFAR4, GSDMA, HAMP, HLA-DPA1, HLA-DQB1, HLA-DRB1, HLA-DRB5, HMGCLL1, HVCN1, IGFLR1, IL10RA, IL2RA, IL2RB, IL2RG, ITGAL, ITGAM, ITGAX, LAG3, LGALS2, LGALS9, LILRB3, LPAR5, MYO1F, MYO1G, NCF1, NTRK1, OLR1, PAPLN, PCP4, PEG10, PIPOX, PLAAT4, PLTP, PM20D1, RAC2, RSAD2, S1PR1, SASH3, SERPING1, SGSM1, SLA2, SLC37A2, SPN, STAC3, STXBP6, SV2B, SYK, THEMIS2, TMC6, TMEM255A, TMEM35A, TNFSF12-TNFSF13, TPPP, UBE2L6, XAF1, XPNPEP2, ZAP70

Column: Data_Sheet_1.docx-1-Group
Caption: low scores, 4 and 10 additional upregulated and downregulated common DEGs, respectively, were detected (**Table S1**)  Click here for additional data file
Genes (29): ABI3, ARHGAP25, CFH, CLIC2, COL11A1, COL4A2, CSF2RA, EVI2B, FPR3, HLA-DPA1, HLA-DRB5, HOXA4, ITGAL, LGALS1, LOX, LTBP1, MGP, OGFRL1, PDPN, PLA2G2D, SASH3, SERPING1, SLC15A3, SPC25, SRGN, TGFBR2, TGFBR3, TMEM97, TSHZ2

Column: Data_Sheet_1.docx-1-Combinations_of_tumor
Caption: low scores, 4 and 10 additional upregulated and downregulated common DEGs, respectively, were detected (**Table S1**)  Click here for additional data file
Genes (29): ARHGDIB, BCL2A1, C16orf54, C1R, CAV1, CFD, COL15A1, COL4A1, CPZ, FNDC1, HLA-DQB1, HLX, ITGAM, LAMB2, LRRC26, MFNG, MRC2, MRGPRF, MYO1G, P2RY10, P2RY8, PALMD, PAMR1, PLVAP, RSAD2, SIGLEC1, SRPX2, STC1, WLS

Column: Data_Sheet_1.docx-1-Total
Caption: low scores, 4 and 10 additional upregulated and downregulated common DEGs, respectively, were detected (**Table S1**)  Click here for additional data file
Genes (28): ACTN1, ADAM12, APLNR, CCL22, CLEC7A, CYSLTR1, FBXO32, GGT5, HVCN1, IGFBP3, IL10RA, ITGA4, ITGA9, LAMA2, LHFPL6, NCF1, PLEKHO2, PTPRC, RARRES2, REM1, RIN3, SIX2, STEAP4, SYDE1, TGM2, TIMP1, TOX3, VCAM1

Column: Data_Sheet_1.docx-1-Gene_symbol
Caption: low scores, 4 and 10 additional upregulated and downregulated common DEGs, respectively, were detected (**Table S1**)  Click here for additional data file
Genes (29): ACAT2, AXL, C1orf54, CCL21, CHST2, FCER1G, FCMR, FPR1, GAL3ST4, GASK1B, GJA1, GJA5, HLA-DMB, IFI16, ITGA1, ITGA5, KLRB1, LAMB1, LMCD1, LTBP2, MAP7D3, MYO1F, OLR1, PCOLCE, PDLIM4, PI16, PRSS3, RHOH, THBS1

Column: Data_Sheet_1.docx-1-Gene_symbol_1
Caption: low scores, 4 and 10 additional upregulated and downregulated common DEGs, respectively, were detected (**Table S1**)  Click here for additional data file
Genes (29): ADGRL4, C1S, CCDC152, CH25H, CLIC4, COL14A1, COPZ2, CTF1, DEPP1, DES, EDNRA, FN1, GALNT15, GJC1, GLIPR1, HACD4, IGFBP5, IGFBP7, IL2RA, IL2RB, ITGAX, KRTCAP3, MATN2, NMU, SPN, STAB1, TGFB1, THEMIS2, TRIM22

Column: Data_Sheet_1.docx-3-DEGs
Caption: low scores, 4 and 10 additional upregulated and downregulated common DEGs, respectively, were detected (**Table S1**)  Click here for additional data file
Genes (106): ABI3, ADAM12, ADGRL4, APLNR, ARHGAP25, ARHGDIB, AXL, C16orf54, C1R, C1S, C1orf54, CCDC152, CCL22, CFD, CFH, CHST2, CLEC7A, CLIC2, COL11A1, COL14A1, COL15A1, COL4A1, COL4A2, CSF2RA, CTF1, CYSLTR1, DEPP1, DES, EVI2B, FCER1G, FCMR, FN1, FNDC1, FPR1, FPR3, GALNT15, GASK1B, GGT5, GJA1, GJA5, GLIPR1, HACD4, HLA-DMB, HLA-DPA1, HLA-DQB1, HLA-DRB5, HVCN1, IGFBP3, IGFBP5, IGFBP7, IL10RA, IL2RA, IL2RB, ITGA1, ITGA4, ITGA5, ITGA9, ITGAL, ITGAM, ITGAX, KLRB1, LAMA2, LHFPL6, LOX, LTBP1, MFNG, MGP, MRC2, MRGPRF, MYO1F, MYO1G, NCF1, OLR1, P2RY10, P2RY8, PALMD, PAMR1, PCOLCE, PDLIM4, PDPN, PLA2G2D, PTPRC, RARRES2, REM1, RHOH, RSAD2, SASH3, SERPING1, SIGLEC1, SIX2, SLC15A3, SPN, SRGN, SRPX2, STC1, STEAP4, TGFB1, TGFBR2, TGM2, THBS1, THEMIS2, TIMP1, TMEM97, TRIM22, TSHZ2, VCAM1

Column: fonc-10-01008.nxml--DEG
Caption: KIRC, LGG, and SKCM (p < 0.05); only ASGR2 expression was uncorrelated with prognosis (**Table 2**)  Correlation of DEGs in the immune score group with prognosis in associated cancers by Kaplan-Meier survival curves from the TCGA databaseARHGAP25BCL2A1C16orf54C1orf38CCL21CCL22CFBCFDCFHCLIC2CSF2RAEVI2AEVI2BFAM70AFCER1GGAL3ST4GPR120HAMPHLA-DPA1HLA-DQB1HLA-DRB1HLA-DRB5HLA-DRB6HVCN1IL10RAIL2RAIL2RBIL2RGITGALITGAMITGAXLAG3LGALS9LILRB3LPAR5MYO1FMYO1GNCF1OLR1RAC2RARRES3RSAD2SASH3SERPING1SLA2SLC37A2SPNSTAC3SYKTMEM149TNFSF12-TNFSF13XAF1ZAP70
Genes (52): ARHGAP25, BCL2A1, C16orf54, CCL21, CCL22, CFB, CFD, CFH, CLIC2, CSF2RA, EVI2A, EVI2B, FCER1G, FFAR4, GAL3ST4, HAMP, HLA-DPA1, HLA-DQB1, HLA-DRB1, HLA-DRB5, HVCN1, IGFLR1, IL10RA, IL2RA, IL2RB, IL2RG, ITGAL, ITGAM, ITGAX, LAG3, LGALS9, LILRB3, LPAR5, MYO1F, MYO1G, NCF1, OLR1, PLAAT4, RAC2, RSAD2, SASH3, SERPING1, SLA2, SLC37A2, SPN, STAC3, SYK, THEMIS2, TMEM255A, TNFSF12-TNFSF13, XAF1, ZAP70
